Paper: PMC12144253
Source: Rummagene, which extracts columns of genes from supplementary tables. Genes are given as human symbols even where the study used another organism, and not in the table's order.

Column: 41598_2025_4963_MOESM1_ESM.docx-0-Network
Genes (5): NAA50, PDLIM5, SLC40A1, SYNM, TNIP1
